Source: Rummagene, which extracts columns of genes from supplementary tables. Genes are given as human symbols even where the study used another organism, and not in the table's order.

Genes (5): CUEDC1, KCNK16, SEPTIN4, SLC17A1, SLC17A3
Column: v1.xml-Table_2-Unnamed_6

Genes (5): ABCB1, ABCC10, ABCC2, ABCC4, SLC22A11
Column: v1.xml-Table_2-Unnamed_10

Genes (11): ATXN2, CEP89, CFH, GNAS, HCN1, MECOM, PDILT, PIP5K1B, PLA2R1, PRKAG2, SLC7A9
Column: v1.xml-Table_3-Unnamed_10

Paper: PMC4522226
